Paper: PMC3778011
Source: Rummagene, which extracts columns of genes from supplementary tables. Genes are given as human symbols even where the study used another organism, and not in the table's order.

Column: pgen.1003789.s008.xlsx-Sheet1-Supplementary_Table_2_List_of_320_genes_that_were_more_than_2-fold_greater_induced_in_tumor-promoting_fibroblasts_upon_co-culture_with_breast_cancer_cells
Caption: We found 320 genes that were more than 2-fold greater induced in tumor-promoting fibroblasts (**Table S2**)  320 genes that were more than 2-fold greater induced in tumor-promoting fibroblasts.(XLSX)  Click here for additional data file
Genes (308): SERPINB2, ANGPTL4, CROT, IL1RN, CMKLR1, SPINT1, NTM, PARP14, CXCL10, IFIH1, CYP1A1, IGF2, EYA4, LURAP1L, TFPI2, GALNT15, SNAP25, IL6, ELF3, PLAC8, LEF1, IL13RA2, DNM1, RESF1, ARSI, VCAN, PHLDA1, CLCA2, ID3, AKR1C2, PDE7B, CARD16, PCDHB2, H1-4, ZC3HAV1L, EFNA5, EVI2A, PTGER2, RIPOR3, PLEKHA7, PAPPA, NETO2, SLC22A4, TMEM156, SPTLC3, CYP7B1, IER3, OR51B4, IFIT1, SHC4, NDRG1, TNFAIP3, FMNL2, ABCC2, MX1, PFKP, DDX60, APCDD1, CRISPLD2, EHF, GDA, HERC6, HMCN1, EDNRB, SLC39A8, ENC1, CD163L1, SRPX2, TTC8, GABRE, SLC1A3, ATP8B4, F2RL1, BNIP3, MAL2, OAS2, CCL20, CYP39A1, FLRT2, PTGS2, IL11, CYP26B1, MSC, IFI27, LAMC2, ELFN1, MYOCD, MMD, PFKFB4, DSG2, CA2, GLIS3, VAV3, CALB2, SALL1, HERC5, SPP1, ISG15, NMNAT2, KLHL4, TCIM, NOVA1, NRCAM, GRPR, CXADR, DDIT4, ABCA1, DPT, PARD6B, POSTN, GMFG, MYEOV, DAZL, RPS6KA5, SLC7A7, MMP3, HAS2, PRDM1, CXCL1, KCNJ6, CLTRN, H2AC8, CTSS, LSAMP, GGT5, CCL7, HEYL, TMEM132B, LDB2, SERPINB7, PLCH1, MYLIP, TNFSF15, IL1B, TNFSF10, IFI6, CPOX, IL24, ITGB6, DRC10, BAMBI, GLDN, SERPINE2, ABCG2, AKR1C3, PCDHB5, SLC46A3, PRLR, PDE4B, BDKRB2, EGR1, CXCL5, PTPRN, LAPTM5, HILPDA, SLC16A6, PLPP3, CTSV, PREX2, SLCO1B3, UPK1B, PMEPA1, KYNU, CACNA2D3, STC1, AHR, IGFBP5, FAM20C, GPR39, MMP1, TDO2, SERPINB4, EGFL6, PECAM1, EVI2B, CAMK1G, CCDC68, CTH, PDK4, CCN4, ABCC3, SLC18B1, TSPAN11, GDF15, PODXL, COXFA4L3, ELOVL7, CYGB, SLC35F2, SMAD1, NPR3, ITGA2, EDNRA, ACSL5, IL1A, PLS1, PGF, ZNF114, PLD1, CXCL2, RFTN2, IRAK3, HSPA4L, ACP3, SPON1, IL17RB, ENO2, PDE10A, OAS1, PLPPR4, SLC39A14, SLC6A15, C3, OLFM2, USP17L2, ASRGL1, AREG, SLC39A10, CCL5, PDK3, GNAO1, IFI44, STC2, TNFRSF21, SMOX, NFIL3, SLC43A3, LAMB3, IFIT2, F11R, MX2, STK38L, IRAK2, OCLN, CXCL8, ETV4, CHI3L1, CH25H, ARRDC2, SLAIN1, PKP2, SPRY1, TMEM132A, CXCL6, CCL8, LCP1, MMP12, FNDC1, RSAD2, MMP16, PLBD1, RAB27B, IFI44L, MMP11, ADORA2A, DCN, PDE3A, FJX1, TMEM176A, CYP1B1, EML5, RTL3, IFIT3, CA8, CLGN, CCL2, CSGALNACT1, UGT2B7, ENTPD1, NRG1, RIGI, HEY1, PCSK1, FOLR1, STRA6, SLITRK6, PAG1, NR4A2, CD24, VAMP8, H1-0, MERTK, UCN2, COL7A1, PRMT6, FST, RAB38, OASL, FRMPD4, IL31RA, CASP1, SFRP2, GNG2, LRATD2, SGPP2, PLA2G4A, XKRX, AFAP1L2, ITGB8, PLSCR1, FMOD, BST2, ISM1, LPAR4, CSF3, TNFAIP6, CNIH3, SHC3
